Paper: PMC6629701
Source: Rummagene, which extracts columns of genes from supplementary tables. Genes are given as human symbols even where the study used another organism, and not in the table's order.

Column: 41467_2019_Article_10808.nxml--Gene
Caption: of PrCa gene expression in ChIP-Seq data for the prostate cell line VCaP (Table **2**)  Replicated genes with eQTLs in or tagging VCaP ChIP-Seq transcription factor binding sitesAGAP7BHLHA15C19orf48FAM57AGEMIN4KLK1KLK15NCOA4PCAT1PPP1R14ASTK25TMPRSS2VPS53
Genes (10): PPP1R14A GEMIN4 STK25 NCOA4 KLK1 VPS53 KLK15 TLCD3A TMPRSS2 BHLHA15
